Paper: PMC12159112
Gene lists read by software from the paper's tables and supplementary files (Rummagene). Names were converted to human gene symbols, whatever the organism studied; row order is not kept.

Column: 432_2025_Article_6240.nxml-Table_1-Biomarker; 432_2025_Article_6240.nxml-Table_3-Biomarker; 432_2025_6240_MOESM2_ESM.pdf-0-Unnamed_0; 432_2025_6240_MOESM3_ESM.pdf-0-Unnamed_0; 432_2025_6240_MOESM5_ESM.pdf-0-Unnamed_0; and 1 more
Genes (13): WSB1 PPARGC1A RORA ETS1 PLOD2 TEK FBP1 PCK1 ANKZF1 KLF6 PDK1 BCL2 PLAUR
